Paper: PMC7062716
Source: Rummagene, which extracts columns of genes from supplementary tables. Genes are given as human symbols even where the study used another organism, and not in the table's order.

Column: 41598_2020_Article_60794.nxml--SJS_1
Caption: patients and 20 eyes of 20 healthy subjects. We included 10 men (25%) and **3**  Severity grading score in chronic SJS groupS11S12S13S14S15S16S17S18S19S20
Genes (7): RPS17 RPS18 RPS16 RPS20 RPS15 RPS19 RPS13
